Paper: PMC9537523 (part 3 of 5)
Source: Rummagene, which extracts columns of genes from supplementary tables. Genes are given as human symbols even where the study used another organism, and not in the table's order.

Column: 41467_2022_33364_MOESM7_ESM.xlsx-scores_wilcoxon_1_MONTH_ORG-IN3_n
Caption: fetal human cortex (CTX), LGE, or MGE at 7, 9, and 11 PCW8 (Fig. **4**)  Supplementary Data 4
Genes (963): AAK1, AASDHPPT, ABAT, ABRACL, ACOT7, ACTB, ACTG1, ACTL6B, ACTR1A, ADD2, ADGRL1, ADGRL3, AFF4, AGAP1, AK1, AKAP6, AKAP9, AKR1C1, AMN1, ANAPC13, ANAPC15, ANK3, ANKRD12, ANKRD36C, ANKRD46, AP2B1, AP2M1, AP4M1, APBB1, APC, APC2, APEX1, APLP1, ARG2, ARHGAP21, ARHGEF12, ARHGEF7, ARID1A, ARID4A, ARID4B, ARIH1, ARK2C, ARL4D, ARPP21, ARX, ASAP1, ASB8, ASMTL, ASNS, ASS1, ATAT1, ATCAY, ATG4D, ATL1, ATOX1, ATP1A3, ATP1B1, ATP5F1B, ATP5F1E, ATP5IF1, ATP5MC1, ATP5MF, ATP5MG, ATP5MJ, ATP5MK, ATP5PF, ATP6V0B, ATP6V0E2, ATP6V1A, ATP6V1D, ATP6V1F, ATP6V1G1, ATP6V1H, ATP9A, ATRX, ATXN7L3B, B3GAT1, B4GALNT1, BACH2, BAG6, BAHCC1, BAIAP2, BASP1, BAZ1A, BBLN, BCAT1, BCL11A, BCL11B, BCL2L1, BCS1L, BDP1, BEX1, BEX2, BID, BIN1, BLCAP, BLOC1S2, BMERB1, BOP1, BRD2, BRD3, BRINP1, BRINP2, BRSK1, BRWD1, BTF3L4, BZW2, C1QBP, C1orf52, C20orf96, C2orf80, C5orf24, CACFD1, CACNB4, CADM4, CADPS, CALCOCO1, CAMK1D, CAMLG, CAMSAP2, CAPRIN1, CBX3, CCDC106, CCDC112, CCDC184, CCDC28B, CCDC88A, CCND2, CCNG2, CCNH, CCSAP, CCSER1, CCT2, CCT5, CCT6A, CD200, CD24, CD320, CDC42EP3, CDK5, CDK5R1, CDKN1B, CDKN2D, CEBPZOS, CELF1, CELF2, CELF3, CELF4, CELF5, CENPV, CEP15, CEP170, CERS6, CHD3, CHD4, CHD5, CHGA, CHGB, CHMP1B, CHMP5, CIAO2B, CILK1, CISD1, CITED2, CKB, CLASP2, CLIC4, CLIP3, CLSTN1, CLSTN2, CLTB, CLTC, CMIP, CNR1, CNTN1, CNTN5, CNTNAP2, CNTNAP3B, COMMD6, COPS3, CORO1A, COX17, COX4I1, COX5A, COX5B, COX6A1, COX6B1, COX6C, COX7A2, COX7C, COX8A, COXFA4, CPLX1, CPLX2, CRMP1, CRY2, CS, CSDE1, CSNK1A1, CSNK1E, CTNNA2, CTPS1, CTTN, CXADR, CYCS, CYTH2, DAP3, DBN1, DCLK1, DCLK2, DCTN3, DCTN6, DCTPP1, DCX, DDX1, DDX21, DDX24, DDX5, DDX6, DENND5B, DESI1, DHPS, DHX36, DIRAS2, DLGAP4, DLX1, DLX2, DLX5, DLX6, DMTN, DNAJA1, DNAJB5, DNAJB9, DNASE1, DNM1, DPF1, DPF3, DPP6, DPYSL2, DPYSL3, DPYSL5, DRAP1, DRAXIN, DTD1, DUSP26, DUSP4, DUSP8, DYNC1H1, DYNC1I1, DYNLL2, DYRK2, EBP, ECSIT, EEF2, EFNA3, EFNB2, EFNB3, EIF1, EIF2S2, EIF3J, EIF4A1, EIF4A2, EIF4EBP1, EIF4G2, EIF4H, EIF5, EIPR1, ELAVL2, ELAVL3, ELOB, EMC7, ENO2, ENOX1, ENSA, EPHA5, ERBB4, ETFB, ETV1, EVL, FABP5, FAM110B, FAM133B, FAM171B, FAM229B, FAM241B, FAM32A, FAM89B, FAU, FAXC, FDFT1, FEZ1, FGF14, FGF19, FGF3, FGF9, FHL1, FKBP1A, FKBP4, FLRT2, FNBP1L, FNBP4, FOXG1, FOXN3, FOXP2, FOXP4, FRY, FSCN1, FTH1, FUT8, FXYD6, FXYD7, GABBR1, GABBR2, GABRB2, GABRB3, GAD1, GAD2, GALNT10, GALNT18, GAP43, GATAD2B, GCNT2, GDAP1L1, GDI1, GLCCI1, GLRX, GNAO1, GNAQ, GNB1, GNG2, GNG3, GNG4, GOSR2, GPC2, GPHN, GPM6A, GPR153, GPRASP3, GPX4, GRIA1, GRIA2, GRIA4, GRIK3, GSK3B, GSTA4, GTF2I, GUCY1A2, GUK1, H1-10, H2AC25, H2AC6, H2AC8, H2BC21, H2BC5, H3-3B, H4C5, HAGH, HBS1L, HDAC2, HECTD4, HEG1, HIP1R, HMGA1, HNRNPA0, HNRNPAB, HNRNPH1, HOMER1, HRAS, HSDL1, ICA1, IDI1, IGBP1, IGLON5, IMP3, INA, INAFM1, INSR, IP6K2, IPO9, IRF2BPL, ISCA1, ISLR2, ITFG1, JAKMIP2, JPH4, JPT1, JTB, KAT6B, KCNA5, KCNC2, KCNIP1, KCTD13, KDM2B, KDM5B, KDM6B, KHDRBS1, KIAA1191, KIAA1586, KIDINS220, KIF1A, KIF1B, KIF21B, KIF2A, KIF3A, KIF3B, KIF3C, KIF5A, KIFAP3, KLC1, KLC2, KLF12, KLHDC10, KLHL23, KMT2A, KMT2E, KMT5B, L1CAM, LAPTM4B, LCMT1, LCOR, LDOC1, LIN7B, LMBR1L, LPIN1, LRATD1, LRP8, LRRC7, LRRN3, LRRTM3, LSM7, LY6H, MACF1, MACO1, MACROD2, MACROH2A2, MAGI2, MAP1B, MAP2, MAP4K4, MAP7D1, MAPK6, MAPK8, MAPRE3, MAPT, MARCKSL1, MAT2A, MATN2, MCRIP2, MCTS1, MDH2, MEAF6, MED19, MEF2C, MEIS2, MEIS3, MEST, METTL9, MEX3A, MEX3B, MGAT5, MGLL, MIDN, MIEN1, MKRN1, MLF2, MLLT11, MLX, MMP16, MOSPD3, MPHOSPH8, MPP2, MPPED2, MRAS, MRFAP1L1, MRPL33, MRPL41, MRPL42, MRPS18C, MRPS21, MRPS34, MSANTD4, MT-ND1, MT-ND3, MT-ND4, MTA1, MTCH2, MTF2, MTMR4, MTMR9, MTSS1, MVB12B, MVD, MVK, MXD4, MYC, MYCBP2, MYEF2, MYL6B, MYT1L, NALF1, NAP1L5, NARF, NAV1, NBEA, NCAM1, NCAN, NCBP2, NDRG4, NDUFA1, NDUFA2, NDUFA3, NDUFA5, NDUFAB1, NDUFAF2, NDUFB11, NDUFB2, NDUFB4, NDUFB7, NDUFS5, NDUFS6, NECAP1, NEDD4L, NEFM, NEMF, NETO2, NHP2, NICOL1, NIPSNAP1, NLGN2, NME1, NME3, NMNAT2, NOC2L, NOL4, NOL4L, NOS1AP, NOVA1, NPAS4, NRCAM, NREP, NRIP1, NRXN2, NRXN3, NSA2, NSD3, NSG1, NSG2, NT5C3B, NTM, NTRK1, NUCB2, NUDT1, NUDT3, NUP42, NUP93, NXPH1, OAZ1, OAZ2, OCIAD2, OSBPL8, PABPN1, PAFAH1B1, PAFAH1B2, PAFAH1B3, PAK2, PAK5, PARP6, PATJ, PAX6, PBRM1, PBX1, PBX3, PCDH7, PCDH9, PCSK1N, PCSK7, PDCD5, PDE4DIP, PDE5A, PDZD4, PFDN2, PFDN4, PGAP1, PHACTR1, PHACTR3, PHF14, PHF20L1, PHF21B, PHLDA1, PHYHIPL, PI4KA, PIEZO2, PIK3R3, PIN4, PIP4K2B, PKIA, PLD3, PLPP5, PLPPR2, PLXNA2, PNMA1, PNPLA8, PODXL2, POLR2B, POLR2F, POLR2J3, POP7, POU3F4, PPFIA2, PPM1K, PPP1R14B, PPP2R1A, PPP2R2B, PPP2R5E, PPP3CA, PRADC1, PRDX5, PRELID3B, PRKACB, PRKAR1B, PRKAR2B, PRKCA, PRKX, PRMT1, PRPSAP2, PRR4, PRRC2A, PRRC2B, PRRT2, PSMA7, PTCH1, PTDSS1, PTMA, PTMS, PTP4A1, PTPRD, PTPRN2, PUS7L, QPCT, R3HCC1, RAB11B, RAB1A, RAB33A, RAB3A, RAB4B, RABEP1, RABEPK, RAD54L2, RALYL, RASA4, RB1CC1, RBBP4, RBFOX1, RBFOX2, RBM25, RBM39, RBM4B, RBM6, RBP1, RBX1, REC8, REEP1, REEP2, REM2, RERE, RGS2, RGS8, RHBDD2, RHOB, RHOBTB3, RIMKLA, RIPOR2, RNASEH2B, RNASET2, RND3, RNF181, RNF24, RNF41, RNF5, ROBO1, ROBO2, ROGDI, RPAIN, RPL10, RPL18A, RPL24, RPL26L1, RPL28, RPL31, RPL32, RPL34, RPL35, RPL35A, RPL36, RPL36A, RPL36AL, RPL37, RPL37A, RPL38, RPL39, RPLP2, RPP25, RPS13, RPS17, RPS19, RPS21, RPS26, RPS27, RPS28, RPS29, RPS4Y1, RPS5, RPS6KA2, RPS6KL1, RPS8, RSBN1L, RSF1, RSL24D1, RTF1, RTL8B, RTL8C, RTN1, RTN3, RTN4, RUFY3, RUNDC3A, RUNDC3B, RUNX1T1, SAMD14, SAT2, SBK1, SCAMP1, SCAMP5, SCAPER, SCD, SCD5, SCG3, SCG5, SCGN, SCN3B, SCRT1, SCRT2, SDHB, SEC11C, SEC14L1, SEC61G, SEC62, SECISBP2, SEMA3A, SEMA5A, SEMA6C, SERINC1, SERTAD4, SET, SEZ6L2, SF3B6, SFPQ, SGIP1, SH3BP5, SH3GL3, SHB, SIAH1, SLAIN1, SLC12A5, SLC25A22, SLC25A33, SLC25A4, SLC32A1, SLC35E2B, SLC38A1, SLC39A6, SLC8A1, SLCO3A1, SLCO5A1, SLIRP, SMARCA4, SMARCAD1, SMARCD1, SMC1A, SMC3, SMDT1, SMIM18, SNAP25, SNCA, SNRNP27, SNRPB2, SNRPF, SNTG1, SON, SORBS2, SOX11, SOX12, SOX4, SP9, SPIN1, SPOCK2, SPRING1, SRM, SRRM3, SRRM4, SRSF7, SSH2, SSR2, SSR4, ST7, ST8SIA2, STMN2, STMN4, STOX2, STX12, STXBP1, SUB1, SURF2, SV2A, SVBP, SYNC, SYNCRIP, SYNRG, SYP, SYT1, SYT14, SYT6, TAC1, TAGLN3, TANC2, TAOK1, TAX1BP3, TBCB, TBCC, TCAF1, TCEAL2, TCEAL5, TCF25, TDG, TERF2IP, TET3, THRA, THSD7A, THTPA, THY1, TIAM2, TIMM17B, TIMM8B, TIPRL, TLCD3B, TLE1, TLE5, TM7SF2, TMEFF2, TMEM132A, TMEM167A, TMEM179, TMEM181, TMEM183A, TMEM25, TMOD2, TMSB10, TMTC2, TMTC4, TNRC6B, TNRC6C, TOM1L2, TOMM20, TOMM7, TOP2B, TP53BP1, TRA2A, TRA2B, TRAF4, TRAP1, TRAPPC12, TRIM13, TRIM2, TRIM33, TRIM36, TRIR, TSC22D1, TSHZ1, TSPAN13, TSPAN5, TSPYL1, TSPYL4, TTC28, TTC3, TTC9B, TTLL7, TUBA1A, TUBB, TUBB2A, TUBB2B, TUBB4A, TXNL1, TXNL4A, UBE2D1, UBE2R2, UBE2S, UBE2V2, UBQLN2, UCHL3, UFM1, UNC79, UPF3A, UQCR11, UQCRC2, UQCRH, UQCRQ, USP22, UXT, VAMP2, VAPA, VARS1, VASH2, VBP1, VCAN, VDAC2, VEZT, VGF, VOPP1, VPS26B, VPS4A, WBP2, WLS, WNK2, WNT7A, YARS1, YBX1, YTHDF2, YWHAG, YWHAH, YWHAQ, YWHAZ, YY1AP1, ZBED1, ZBED11, ZBED4, ZC2HC1A, ZC3H13, ZDHHC2, ZFAND5, ZFHX2, ZFTA, ZIC3, ZKSCAN1, ZMAT2, ZMIZ1, ZNF106, ZNF148, ZNF195, ZNF281, ZNF32, ZNF385D, ZNF397, ZNF423, ZNF428, ZNF608, ZNF668, ZNF677, ZNF711, ZNF804A, ZNF821, ZNF91, ZNRF1, ZSCAN18

Column: 41467_2022_33364_MOESM7_ESM.xlsx-scores_wilcoxon_1_MONTH_ORG-IN4_n
Caption: fetal human cortex (CTX), LGE, or MGE at 7, 9, and 11 PCW8 (Fig. **4**)  Supplementary Data 4
Genes (974): AAK1, AASDHPPT, ABAT, ABHD14A, ABLIM1, ABR, ACAT2, ACBD6, ACHE, ACOT7, ACTL6B, ACTR3B, ACYP1, ADCY1, ADD2, ADGRL3, ADISSP, AFAP1, AFDN, AGPAT1, AK1, AKAP12, AKAP6, AKAP9, AKR1C1, AKR1C2, ALDH2, AMN1, ANAPC13, ANK2, ANK3, ANKRD12, ANKRD13B, ANKRD13D, ANKRD36, ANKRD36C, ANKRD46, ANTKMT, AP2B1, AP2M1, AP3S1, APBA2, APBB1, APC, APC2, APLP1, ARF1, ARF3, ARFGEF1, ARG2, ARHGEF12, ARHGEF7, ARID4A, ARIH1, ARK2C, ARL6IP5, ARL8A, ARMCX3, ARPC2, ARPC4, ARPP19, ARPP21, ARX, ASGR1, ASH1L, ASNS, ASRGL1, ASXL3, ATAT1, ATCAY, ATF4, ATF5, ATL1, ATOX1, ATP13A2, ATP1A3, ATP1B1, ATP5F1E, ATP5IF1, ATP5MC1, ATP5MK, ATP6V0B, ATP6V0D1, ATP6V0E2, ATP6V1A, ATP6V1F, ATP6V1G2, ATP6V1H, ATP8A2, ATP9A, ATRX, ATXN1, AUTS2, B3GALT2, B4GALNT1, BACH1, BACH2, BAG6, BASP1, BCL2L1, BEND5, BEX1, BEX2, BEX4, BEX5, BID, BIN1, BLCAP, BLOC1S2, BLTP1, BMERB1, BMPR2, BOK, BORCS8, BRK1, BRSK1, BRWD1, BTBD8, BZW2, C12orf75, C19orf12, C1QTNF4, C1orf216, C1orf52, C22orf42, C2orf80, C5orf24, CACNA1B, CACNB3, CACNB4, CADM2, CADM3, CALM1, CALM2, CALM3, CALY, CAMK1D, CAMK2B, CAMKV, CAMLG, CAMSAP2, CAPN1, CBX3, CCDC112, CCDC184, CCDC186, CCDC28B, CCDC82, CCDC88A, CCNI, CCSER2, CCT2, CCT6A, CD200, CD24, CD320, CDC42, CDH6, CDH7, CDK5, CDK5R1, CDK6, CDKN2D, CELF1, CELF2, CELF3, CELF4, CELF5, CEND1, CENPV, CEP170, CFL1, CHCHD10, CHCHD6, CHD3, CHD5, CHGA, CHGB, CHN2, CHST1, CISD1, CLASP1, CLASP2, CLIP2, CLTB, CLTC, CMIP, CNIH2, CNRIP1, CNTN1, CNTNAP2, COA8, COMTD1, CORO1A, COX17, COX20, COX5A, COX6A1, COX6C, COX7A2, COX8A, COXFA4, CPEB3, CPEB4, CPLX2, CRIP2, CRMP1, CSNK1E, CSRNP3, CTNNA2, CTNND2, CXADR, CXXC4, CYB5D2, CYCS, CYFIP2, CYP26A1, CYRIA, CYRIB, DAAM1, DAB1, DBN1, DBNDD1, DCC, DCDC1, DCLK1, DCTN1, DCTN3, DCTN5, DCX, DDAH2, DDX24, DEAF1, DEF8, DHPS, DHX29, DHX36, DIRAS1, DISP2, DKK3, DLG2, DLGAP4, DLL3, DLX5, DLX6, DMTN, DNAJA1, DNAJB6, DNAJC12, DNASE2B, DNER, DNM1, DNM3, DPF1, DPYSL2, DPYSL3, DPYSL5, DRAP1, DRAXIN, DSEL, DST, DSTN, DTD1, DUSP26, DUSP4, DYNC1H1, DYNC1I1, DYNC1I2, DYNC1LI1, DYNLL2, DYNLRB1, DYNLT1, DYNLT2B, DYNLT3, DYRK2, ECEL1, EEF1B2, EFNB3, EGLN2, EIF1, EIF1B, EIF4A2, EIF4G2, ELAVL2, ELAVL3, ELAVL4, ELOB, ELOVL4, EMC7, EML5, ENC1, ENHO, ENO2, ENOX1, EPB41L1, EPHB1, EPN1, ERC1, ERC2, ETFB, EVL, F12, FABP5, FAM161A, FAM177A1, FAM241B, FAM89B, FAXC, FBLIM1, FBXL15, FBXL16, FBXO44, FEZ1, FGF13, FGF14, FGF19, FGF3, FGF9, FHL1, FIBP, FKBP1A, FKBP1B, FKBP4, FLRT2, FNBP1L, FNDC4, FNIP2, FOXP2, FRRS1L, FRY, FSCN1, FSD1, FTH1, FXYD6, FXYD7, FYRD1, G3BP2, GABARAPL1, GABARAPL2, GABBR1, GABRA5, GABRB2, GABRB3, GAD1, GAD2, GADD45GIP1, GAL, GAP43, GAS7, GDAP1L1, GDI1, GET1, GFOD1, GFOD2, GGCT, GGH, GLRX, GNAI1, GNAL, GNAO1, GNAQ, GNB1, GNG2, GNG3, GNG4, GNRH1, GPC2, GPM6A, GPR153, GPR162, GPR85, GRB2, GRIA1, GRIA2, GRIA4, GRID2, GRIN2B, GRK5, GRM5, GSK3B, GSTA4, GTF2I, GTF3A, GUK1, H2AC6, H2BC21, H3-3B, HAGH, HCFC1R1, HECTD4, HERC1, HIP1R, HOMER1, HPCAL1, HRAS, HSD11B1L, HSDL1, HSPA8, IDI1, IDS, IGBP1, INA, INAFM1, IP6K2, IRGQ, IRS1, ISCA1, ISL1, ISLR2, ITGB1BP1, ITSN1, JAKMIP1, JAKMIP2, JPH4, JPT1, KAZN, KBTBD11, KBTBD6, KCNB2, KCNIP1, KCNJ6, KCTD13, KGD4, KHDRBS3, KIAA0930, KIAA1549, KIDINS220, KIF1A, KIF1B, KIF21A, KIF21B, KIF2A, KIF3A, KIF3B, KIF3C, KIF5A, KIF5C, KIFAP3, KIFC2, KLC1, KLC2, KLF6, KLF7, KLHL13, KLHL23, KLHL42, KLHL5, KRAS, L1CAM, LAMTOR2, LBH, LCMT1, LCOR, LDOC1, LHFPL6, LIN7C, LINGO1, LMBR1L, LONRF2, LPCAT4, LPGAT1, LRATD1, LRRC4C, LRRC7, LRRN3, LY6H, LYPD1, MACO1, MAGEH1, MAP1A, MAP1B, MAP1LC3A, MAP1LC3B, MAP2, MAP4, MAP4K4, MAP6, MAP7D1, MAP7D2, MAPK6, MAPK8, MAPK8IP1, MAPRE2, MAPRE3, MAPT, MARCKSL1, MATCAP1, MCTS1, MEAF6, MED10, MEF2C, MEIS2, MEIS3, METTL9, MGAT5, MIEN1, MIF, MKRN1, MLLT11, MMD, MPC1, MPHOSPH8, MPP3, MPPED2, MRAS, MRPL41, MRPS21, MRPS6, MT-CO1, MT-CO2, MT-CYB, MT-ND1, MT-ND2, MT-ND3, MT-ND4, MTCH2, MTCL2, MTMR4, MTMR9, MTPN, MTSS1, MTURN, MTUS1, MVB12B, MVD, MYCBP2, MYL12B, MYL6B, MYO5A, MYT1L, MZT2A, NALF1, NAP1L3, NAP1L4, NAP1L5, NAPB, NAPG, NARF, NAV1, NAV3, NBDY, NBEA, NCALD, NCAM1, NCAN, NCOA7, NCOR1, NDRG4, NDUFA12, NDUFA5, NDUFAF5, NDUFS5, NDUFS7, NECAP1, NEDD4L, NEFL, NEFM, NEXMIF, NFASC, NFU1, NICOL1, NLN, NLRP1, NME1, NME3, NMNAT2, NOL4, NOL4L, NOVA1, NPDC1, NQO2, NR4A2, NREP, NRIP1, NRP2, NRSN1, NRXN1, NRXN2, NRXN3, NSD3, NSG1, NSG2, NT5C3B, NTM, NUAK1, NUCB2, NUDT14, NUDT3, NUP93, NXPH1, OAZ1, OCIAD1, OCIAD2, OLA1, OLFM1, OLFM2, OPTN, OSBPL8, PACS1, PACS2, PAFAH1B1, PAFAH1B3, PAK1, PAK2, PAK3, PAK5, PALM, PARP6, PAX6, PBX3, PCDH7, PCLO, PCMT1, PCSK1N, PCSK7, PDE4DIP, PDP1, PDZD4, PEBP1, PEG10, PFDN2, PFDN4, PGAP4, PGM2L1, PGRMC1, PHACTR1, PHACTR3, PHF14, PHYHIPL, PIANP, PIAS1, PIK3R1, PIP4K2B, PIP4P2, PITHD1, PJA2, PKIA, PLD3, PLEKHJ1, PLK2, PLPPR1, PLPPR2, PLPPR3, PLXNC1, PNMA2, PODXL2, POLB, POLR2J3, POP7, POU3F2, PPA1, PPFIA2, PPM1K, PPP1R14B, PPP1R15A, PPP1R18, PPP1R1A, PPP2R2B, PPP3CA, PPP3CB, PRDM2, PRDX5, PRKACB, PRKAR2A, PRKAR2B, PRKCB, PRKCZ, PRKX, PRMT2, PRPSAP2, PRR7, PRRC2B, PSMA7, PTCHD1, PTDSS1, PTMS, PTP4A1, PTPN5, PTPRD, PTPRM, PTPRN, PTPRN2, PTPRO, PUS7L, R3HCC1, R3HDM1, RAB10, RAB1A, RAB2A, RAB33A, RAB3A, RAB3B, RAB3C, RAB6A, RAB6B, RABAC1, RABEP1, RAC3, RALGDS, RALYL, RAPGEF2, RAPGEF5, RASAL2, RASD1, RASGEF1B, RBFOX1, RBFOX2, RBFOX3, RBP1, RCAN2, RCAN3, RDH11, REEP1, REEP2, RELN, RETREG2, RFK, RGS17, RGS2, RHBDD2, RIPOR2, RND3, RNF24, RNF5, RNMT, ROBO1, ROGDI, RPAIN, RPP25, RPS4Y1, RPS6KA2, RPS6KL1, RRAS2, RTF1, RTL8C, RTN1, RTN2, RTN3, RTN4, RUFY2, RUFY3, RUNDC3A, RUNDC3B, RUNX1T1, RUSC1, SAMD14, SARAF, SBK1, SBNO1, SCAMP1, SCAMP5, SCAPER, SCARB2, SCD5, SCG3, SCG5, SCN2A, SCN3A, SCN3B, SCOC, SCRN1, SCRT2, SDC3, SEC11C, SEC62, SELENOW, SEMA3A, SEMA3C, SEMA5A, SEMA6C, SEMA6D, SERINC1, SERINC3, SERP2, SERPINE2, SESTD1, SETBP1, SEZ6L, SEZ6L2, SFXN3, SGIP1, SH3BP5, SH3GL3, SH3KBP1, SHD, SHISA5, SHISAL1, SIAH1, SIX3, SLC12A5, SLC1A2, SLC1A6, SLC22A17, SLC25A33, SLC25A4, SLC32A1, SLC37A1, SLC38A1, SLC4A8, SLC8A1, SLCO3A1, SLCO5A1, SLIT1, SMAP1, SMARCA4, SMARCC2, SMARCD3, SMDT1, SMIM18, SMIM29, SMPD3, SNAP25, SNAP91, SNCA, SNN, SNRNP27, SNX10, SOBP, SOX4, SP9, SPINT2, SPOCK1, SPOCK3, SPTAN1, SPTBN1, SQLE, SRCIN1, SRD5A1, SRGAP1, SRPK2, SRRM3, SRRM4, SRSF8, SST, ST3GAL1, ST3GAL5, ST8SIA2, STMN1, STMN2, STMN3, STMN4, STX12, STX1A, STXBP1, SUB1, SULT4A1, SV2A, SVBP, SVOP, SYN1, SYP, SYT1, SYT13, SYT14, SYT5, TAC1, TAF9, TAGLN3, TAOK3, TBC1D24, TBCB, TCAF1, TCEAL2, TCEAL4, TCEAL5, TCP1, TDG, TERF2IP, THRA, THSD7A, THY1, TIAM2, TLCD3B, TLE5, TM2D3, TM7SF2, TMCC1, TMEFF2, TMEM120A, TMEM132A, TMEM132B, TMEM14A, TMEM160, TMEM167A, TMEM35A, TMEM59L, TMEM74B, TMEM9B, TMOD2, TMSB10, TMSB15A, TMSB4X, TMTC4, TMX4, TNIK, TNR, TNRC6B, TNRC6C, TOMM20, TP53BP1, TRIM2, TRIM36, TSC22D1, TSHZ2, TSPAN13, TSPAN5, TSPAN7, TSPYL4, TTC28, TTC3, TTC9B, TTLL7, TUBA1A, TUBB, TUBB2A, TUBB2B, TUBB4A, TULP4, TUNAR, TXN, TXNL4A, UBE2V2, UCHL1, UQCC6, UQCR10, UQCR11, UQCRH, USP15, USP22, USP46, VAMP2, VASH2, VAT1, VBP1, VCAN, VDAC1, VDAC2, VGF, VKORC1, VOPP1, VPS26B, VPS29, VSTM2A, VSTM2L, VTI1B, VWC2, WASF1, WDR82, WDR86, WNK3, WNT7A, WSB2, XKR4, XPR1, YBX1, YPEL1, YWHAB, YWHAE, YWHAG, YWHAH, YWHAQ, YWHAZ, ZC2HC1A, ZC3H6, ZCCHC12, ZFHX3, ZMAT2, ZNF428, ZNF503, ZNF583, ZNF622, ZNF821, ZNF91, ZNRF1

Column: 41467_2022_33364_MOESM7_ESM.xlsx-scores_wilcoxon_1_MONTH_ORG-IN5_n
Caption: fetal human cortex (CTX), LGE, or MGE at 7, 9, and 11 PCW8 (Fig. **4**)  Supplementary Data 4
Genes (962): AAK1, AASDHPPT, ABLIM3, ACHE, ACOT7, ACTB, ACTL6B, ACVR2A, ACYP1, ADCY1, ADD2, ADGRL1, ADGRL3, ADSS2, AFDN, AK1, AKAP12, AKAP9, AKR1C1, ALCAM, ALDH2, AMN1, ANAPC13, ANK3, ANKRD12, ANKRD13D, ANKRD36, ANKRD46, AP1S1, AP2B1, AP2M1, AP3S1, APBB1, APC, APC2, APLP1, ARF3, ARG2, ARGLU1, ARHGAP33, ARHGAP35, ARHGDIG, ARHGEF12, ARHGEF7, ARID4A, ARL2, ARL4C, ARL8A, ARMCX3, ARPC2, ARX, ASGR1, ASH1L, ASNS, ASPHD1, ATAT1, ATCAY, ATL1, ATOX1, ATP13A2, ATP1A3, ATP1B1, ATP5F1E, ATP5MC1, ATP5MG, ATP5MJ, ATP5MK, ATP5PF, ATP6V0B, ATP6V0E2, ATP6V1D, ATP6V1F, ATP6V1G1, ATP6V1G2, ATP9A, ATRX, ATXN1, ATXN7L3B, AUTS2, B3GALT2, B4GALNT1, BACH2, BAD, BASP1, BAZ2B, BBLN, BCL11A, BCL11B, BCL2L1, BCL7A, BEND5, BEX1, BEX2, BEX4, BEX5, BID, BIVM, BLCAP, BLOC1S2, BMERB1, BORCS8, BRWD1, BTBD8, BZW2, C11orf87, C12orf76, C15orf61, C19orf12, C1QTNF4, C1orf122, C1orf216, C1orf52, C2orf80, C5orf24, CACNB3, CALM2, CALM3, CAMK1D, CAMK2B, CAMK2N1, CAMLG, CBLN2, CBX3, CCDC112, CCDC167, CCDC184, CCDC28B, CCNI, CCP110, CCSER2, CD200, CD24, CD320, CDC42, CDH4, CDH7, CDK16, CDK5, CDK5R1, CDKN2D, CELF1, CELF2, CELF3, CELF4, CELF5, CEND1, CENPV, CEP15, CEP170, CEP41, CERS6, CFL1, CHCHD10, CHD3, CHD5, CHD9, CHGB, CHL1, CHMP2A, CHMP2B, CHMP5, CHN1, CHN2, CIAO2B, CISD1, CLASP1, CLASP2, CLIP3, CLPP, CLTB, CMIP, CMPK1, CNIH2, CNR1, CNRIP1, CNTNAP2, CNTNAP5, COMMD9, COMTD1, COPE, COX17, COX20, COX5A, COX6A1, COX6C, COX7A2, COX7B, COX7C, COX8A, COXFA4, CPE, CPEB3, CPLX1, CRIP2, CRMP1, CSNK1E, CSPG5, CTDNEP1, CTNNA2, CTTNBP2, CTXN1, CXADR, CXXC4, CYCS, CYFIP2, CYRIA, CYRIB, DAAM1, DAB1, DBNDD1, DCAF7, DCC, DCK, DCLK1, DCTN3, DCX, DDX24, DEAF1, DEF8, DHX29, DHX36, DIRAS1, DISP2, DIXDC1, DLG2, DLGAP4, DLL3, DLX5, DLX6, DMTN, DNAJB6, DNASE2B, DNM1, DNM3, DPF1, DPP6, DPYSL2, DPYSL3, DPYSL5, DRAP1, DRAXIN, DSEL, DSTN, DTD1, DTX3, DUSP26, DUSP4, DYNC1H1, DYNC1I1, DYNC1I2, DYNLL2, DYNLRB1, DYNLT1, EBF1, EFNA3, EGLN2, EIF1, EIF1B, EIF4A2, EIF4G2, EIPR1, ELAVL3, ELAVL4, ELOB, ENC1, ENDOV, ENHO, ENO2, ENOX2, EPB41L1, EPHB1, EPHB2, EPN1, ETFB, EVL, FABP5, FAIM2, FAM13C, FAM177A1, FAM217B, FAM219A, FAM228B, FAM241B, FAM32A, FAM89B, FARP1, FAT3, FBXO44, FEZ1, FGF13, FGF14, FGF9, FHL1, FIBP, FKBP1A, FKBP1B, FKBP4, FNBP1L, FNDC4, FNIP2, FRRS1L, FSD1, FTH1, FTL, FUCA1, FXYD6, FXYD7, FYRD1, G3BP2, GABARAPL1, GABARAPL2, GABBR1, GABBR2, GABRB2, GABRB3, GABRG2, GAD2, GADD45G, GAL, GAP43, GAS7, GDAP1L1, GDI1, GET1, GFOD2, GLRX, GNAO1, GNAQ, GNB1, GNB2, GNB5, GNG2, GNG3, GNG4, GOPC, GPC2, GPM6A, GPR153, GPR161, GPR162, GPR22, GPR85, GRB2, GRIA2, GRID2, GRIN2B, GSK3B, GSTA4, GTF2H5, GTF3A, GUK1, H2BC21, H3-3B, H4C3, HAGH, HCFC1R1, HERC1, HGSNAT, HIP1R, HMGA1, HMGB3, HMGN1, HOOK2, HPCA, HPCAL1, HRAS, HSD11B1L, HSDL1, IDI1, IDS, IGDCC3, IGLON5, IGSF10, IGSF3, IL1RAP, INA, INAFM1, INPP5F, INTS10, IP6K2, IRGQ, ISLR2, ITGAE, ITGB1BP1, ITSN1, JPH4, JPT1, JTB, KALRN, KAZN, KCNIP1, KCNIP4, KCNJ6, KCNK10, KCNK12, KCNMA1, KCTD13, KGD4, KIAA0232, KIAA0930, KIDINS220, KIF1A, KIF1B, KIF21A, KIF21B, KIF2A, KIF3A, KIF3B, KIF3C, KIF5A, KIF5C, KIFAP3, KLC1, KLF7, KLHDC3, KLHL23, KLHL42, KMT2E, KMT5B, KRT10, L1CAM, LASP1, LBH, LCOR, LDOC1, LHFPL4, LIN7B, LINGO1, LNPEP, LRATD1, LRFN5, LRRC24, LRRN3, LSAMP, LSM7, LY6H, LYPD1, MACO1, MAP1B, MAP1LC3A, MAP1LC3B, MAP2, MAP4, MAP4K4, MAP6, MAP7D1, MAP7D2, MAP9, MAPK6, MAPK8, MAPK8IP1, MAPRE2, MAPRE3, MAPT, MARCKSL1, MAX, MCRIP1, MCTS1, MEAF6, MED12L, MEIS2, MEIS3, METTL9, MEX3A, MGAT3, MGAT5, MIDN, MIEN1, MKRN1, MLF2, MLLT11, MMD, MN1, MOAP1, MORF4L2, MOSPD3, MPC1, MPHOSPH8, MRAS, MRFAP1L1, MRPL41, MRPS21, MRPS6, MSANTD1, MT-ATP6, MT-CO1, MT-CO2, MT-CO3, MT-CYB, MT-ND1, MT-ND2, MT-ND3, MT-ND4, MT-ND4L, MT-ND5, MTCH2, MTCL2, MTMR4, MTMR9, MTPN, MTSS1, MTUS1, MTUS2, MVB12B, MYCBP2, MYL6B, MYO5A, MYT1, MYT1L, MZT2B, NALF1, NAP1L3, NAP1L5, NAV1, NBL1, NCAM1, NCAN, NCS1, NDRG4, NDUFA12, NDUFA2, NDUFA3, NDUFA5, NDUFAB1, NDUFB11, NDUFB2, NDUFB8, NDUFS5, NDUFS7, NDUFS8, NECAP1, NEDD4L, NEFL, NEFM, NFASC, NHLRC3, NICOL1, NKAIN2, NKAIN3, NLGN2, NLGN4X, NLRP1, NME3, NMNAT2, NNT, NOL4, NOVA1, NPAS4, NPDC1, NR2F6, NREP, NRP2, NRXN1, NRXN2, NRXN3, NSD3, NSG1, NSG2, NT5C3B, NT5DC2, NTRK3, NUCB2, NUDCD3, NUDT3, NUP93, OAZ1, OAZ2, OCIAD1, OCIAD2, OLFM1, OLFM2, OPTN, OSBPL6, OSBPL8, PACS2, PAFAH1B1, PAFAH1B2, PAFAH1B3, PAK1, PAK2, PAK3, PAK5, PARP6, PAX6, PBRM1, PBX1, PBX3, PCLO, PCMT1, PCSK1N, PCSK2, PDE4D, PDE4DIP, PDE6D, PDZD4, PDZD7, PDZRN4, PEBP1, PEG10, PFDN2, PFDN4, PGAP4, PGM2L1, PHF14, PHLDA1, PHYHIPL, PIANP, PIAS1, PIK3R1, PIN1, PIP4P2, PITHD1, PJA2, PKIA, PLD3, PLK2, PLPPR1, PLPPR2, PLXNA2, PLXNC1, PMM1, PNMA8A, PODXL2, POLR2I, POU3F2, PPA1, PPFIA2, PPM1K, PPP1R14C, PPP1R15A, PPP1R18, PPP1R1A, PPP1R2, PPP2R2B, PPP2R2C, PPP2R3A, PPP2R5B, PPP2R5E, PPP3CA, PPP3CB, PRDX5, PRICKLE1, PRKACB, PRKAR2A, PRKAR2B, PRKCB, PRKCZ, PRKX, PRR7, PRRC2B, PRRC2C, PRRT2, PSD2, PSD3, PTCHD1, PTMS, PTPRD, PTPRN, PUDP, PXK, PXMP2, R3HDM1, R3HDM2, RAB11B, RAB1A, RAB2A, RAB33A, RAB3A, RAB3B, RAB3C, RAB4B, RAB5C, RAB6A, RAB6B, RAB7A, RABAC1, RABEP1, RAC3, RAD54L2, RALGDS, RALYL, RAMP1, RAMP2, RAPGEF2, RASAL2, RBFOX1, RBFOX2, RBFOX3, RBP1, RCAN2, REEP1, REEP2, RELN, RERE, RETREG2, RFK, RGMA, RGS12, RGS17, RHNO1, RHOB, RHOBTB3, RIMKLA, RIPOR2, RNASEH2B, RNASET2, RNF11, RNF157, RNF24, RNF41, RNF5, ROBO1, ROBO2, ROGDI, RPAIN, RPH3A, RPS19BP1, RPS26, RPS6KA2, RPS6KL1, RTF1, RTL8C, RTN1, RTN2, RTN3, RTN4, RUFY2, RUFY3, RUNDC3A, RUNDC3B, RUNX1T1, RUSC1, S100A10, SAMD14, SAMD5, SARAF, SAT2, SBK1, SCAMP1, SCARB2, SCG3, SCG5, SCN2A, SCN3A, SCN3B, SCOC, SCRN1, SCRT2, SEC11C, SEC14L1, SEC62, SELENOW, SEMA3A, SEMA3C, SEMA6D, SERINC1, SERP2, SERPINI1, SERTAD4, SESTD1, SET, SETBP1, SEZ6L2, SGIP1, SH3BP5, SH3GL3, SHC3, SHD, SHISA5, SHISAL1, SHOC2, SIAH1, SIRT2, SLA, SLBP, SLC12A5, SLC1A2, SLC1A6, SLC25A4, SLC37A1, SLC38A1, SLC4A8, SLCO3A1, SLCO5A1, SLIRP, SMAP1, SMARCA4, SMARCD3, SMC3, SMDT1, SMIM18, SMIM29, SNAP25, SNCA, SNRPN, SNTG1, SNX10, SOCS2, SORBS2, SOX11, SOX4, SPATS2, SPINT2, SPOCK1, SPTAN1, SPTBN1, SRCIN1, SRD5A1, SRGAP1, SRP9, SRPK2, SRRM3, SRSF12, SSBP2, SSBP3, ST3GAL5, ST6GAL2, ST8SIA2, STK32B, STMN1, STMN2, STMN3, STMN4, STMP1, STRBP, STX12, STX1A, STXBP1, STXBP6, SULT4A1, SV2A, SVBP, SVIP, SYN1, SYNE1, SYNGR3, SYP, SYT10, SYT14, SYT4, SYT5, SYT6, TAC1, TAF9, TAFA5, TAGLN3, TAOK3, TBC1D25, TBCB, TCAF1, TCEAL2, TCEAL4, TDG, TERF2IP, THSD7A, THY1, TIAM2, TLCD3B, TLE5, TLK1, TM2D3, TMA7, TMCC1, TMEFF2, TMEM132B, TMEM14A, TMEM160, TMEM167A, TMEM35A, TMEM59L, TMOD2, TMSB10, TMSB15A, TMSB4X, TNIK, TNRC6B, TNRC6C, TOMM20, TOMM7, TOP2B, TP53I11, TRAPPC1, TRAPPC4, TRIM2, TRIM36, TRIR, TSC22D1, TSC22D3, TSG101, TSHZ2, TSPAN13, TSPAN2, TSPAN5, TSPAN7, TSPYL1, TSPYL4, TTC3, TTC9B, TTLL7, TUBA1A, TUBB2A, TUBB2B, TUBB4A, TULP4, TUNAR, TUSC2, TXN, UBE2D2, UBE2Q2, UBE2V2, UCHL1, UFM1, UNC5D, UQCC6, UQCR10, UQCR11, UQCRFS1, UQCRH, USB1, USP22, VAMP2, VASH2, VAT1, VBP1, VCAN, VEZT, VGF, VMA22, VPS26B, VSTM2B, VTI1B, WASF1, WFDC2, WNK3, WNT7A, WSB2, XKR4, XPR1, YBX1, YPEL1, YWHAB, YWHAE, YWHAG, YWHAQ, YWHAZ, ZBED11, ZC2HC1A, ZC3H13, ZC3H6, ZCCHC12, ZFHX2, ZFHX3, ZFHX4, ZFR2, ZMAT2, ZMIZ1, ZNF428, ZNF503, ZNF583, ZNF793, ZNF821, ZNF91

Column: 41467_2022_33364_MOESM7_ESM.xlsx-scores_wilcoxon_1_MONTH_ORG-IP-EN_n
Caption: fetal human cortex (CTX), LGE, or MGE at 7, 9, and 11 PCW8 (Fig. **4**)  Supplementary Data 4
Genes (962): AAAS, AAGAB, ABCA1, ABHD14A, ABRACL, ACAA1, ACADM, ACIN1, ACSL4, ACTC1, ACTG1, ACTL6A, ACTR10, ACTR1A, ADA, ADAM12, ADAMTS7, ADGRA3, ADGRG1, ADH5, AGO1, AHCYL1, AIDA, AIG1, AIM2, AKT3, AMER2, ANP32A, ANXA2, APEX1, ARHGAP15, ARHGAP29, ARHGEF2, ARHGEF9, ARID4A, ARID5B, ARK2C, ARL4D, ARMCX1, ARMCX3, ARMH4, ARPC1A, ARPC3, ASCL1, ASCL2, ASF1A, ASS1, ATF6, ATOSB, ATP2B1, ATP5F1A, ATP5F1B, ATP5MC2, ATP5MG, ATP5PB, ATP5PO, ATP6V0E1, ATP6V1G1, ATRAID, AUTS2, B3GALNT2, BAALC, BAZ1A, BAZ2A, BAZ2B, BBX, BCHE, BCL7A, BDH2, BEND5, BFAR, BHMT, BICD1, BRD3, BSDC1, BTBD17, BTF3, BTF3L4, BTG1, BTG2, BYSL, C11orf58, C1orf53, C1orf54, C9orf78, CACHD1, CACNA2D1, CADPS, CALCOCO1, CALR, CAMK4, CAMKMT, CAPRIN1, CASD1, CBFA2T2, CBR4, CCDC25, CCDC50, CCDC88C, CCNB1IP1, CCND1, CCND2, CCNDBP1, CCNG1, CCNG2, CCSER1, CCT3, CCT4, CCT6A, CCT7, CCT8, CD151, CD200, CD63, CDC42EP4, CDC73, CDH10, CDH7, CDK4, CDK5RAP3, CDKAL1, CDKN1C, CDO1, CELF3, CELSR2, CEP44, CERS2, CFAP20, CFAP298, CHCHD6, CHD7, CHMP1B, CHODL, CHRNA3, CHRNA5, CHRNB4, CIAO2B, CIAPIN1, CLDND1, CLIC1, CLNS1A, CLTA, CNIH4, CNOT2, CNOT8, COL4A6, COMMD6, COPS5, COPS8, COQ9, COTL1, COX18, COX7A2L, COX7C, CPE, CPLX2, CPNE1, CPNE3, CPS1, CRABP1, CRIPT, CRYBG3, CSNK1G3, CSNK2B, CST3, CTHRC1, CTNNA1, CTSC, CUEDC2, CUL5, CUTA, CXXC5, CYB5A, CYTH2, CYYR1, DACH1, DAD1, DAP3, DBN1, DCAF13, DCC, DCTN2, DCUN1D5, DCX, DDAH2, DDR1, DDX24, DDX5, DECR1, DENND1B, DERA, DERL2, DHRS7, DHX15, DIPK2A, DISP3, DKKL1, DLK1, DLL1, DLL3, DMRTA1, DNAAF2, DNAJA1, DNAJB9, DNAJC15, DNAL4, DNALI1, DNTTIP1, DPF2, DPH5, DPYD, DPYSL3, DRAXIN, DTWD1, DUSP1, DUSP6, DYNLL1, DYRK1B, EBAG9, EBF1, EBF2, EBF3, EBPL, EDN3, EEF1A1, EEF2, EFS, EIF1, EIF1B, EIF2A, EIF2B2, EIF2S3, EIF3D, EIF3E, EIF3F, EIF3G, EIF3H, EIF3K, EIF3L, EIF3M, EIF4A1, EIF4A2, EIF4A3, EIF5B, ELAVL2, ELAVL3, ELAVL4, EMC4, EMX2, ENY2, EOMES, EPB41, EPHB2, EPS8L1, ERCC1, ERI1, ERP44, ETFA, ETFDH, EXOSC3, EZR, FAHD2A, FAM13A, FAM171A1, FAM219B, FAM32A, FAM43A, FAM53C, FANCF, FANK1, FAU, FBLN1, FBXL15, FBXO8, FEZF1, FEZF2, FGD4, FMNL2, FNBP1, FNDC3A, FOXP2, FRMD4A, FRYL, FSTL1, FTL, FUBP1, FUNDC2, FXR1, FYN, FZD1, GADD45A, GADD45G, GALNT2, GALNTL6, GAR1, GDAP1, GDF11, GHITM, GJA1, GKAP1, GLO1, GLRX3, GLUL, GNAI3, GNAS, GNG2, GNG5, GNG8, GOLGA4, GOLGA6L2, GOLM1, GPBP1L1, GPC2, GPR176, GPX1, GREM2, GRINA, GSE1, GSN, GTF2B, GTF2F2, H2AC6, H2BC21, H2BC5, H3-3A, H3-3B, HACD3, HADHA, HARS1, HBP1, HDAC5, HES6, HIGD1A, HIPK2, HLA-A, HMG20B, HMGN5, HNRNPA0, HNRNPA1, HNRNPA1L2, HNRNPA3, HNRNPAB, HNRNPC, HNRNPDL, HNRNPH3, HS3ST2, HSP90AA1, HSP90AB1, HSPA8, HSPD1, HSPE1, HUNK, IDH2, IGBP1, IGF1R, IGF2BP1, IGFBP2, IGFBP5, IGFBPL1, IL17RD, ILF3, ING4, INSM1, INSM2, INTS11, ISG15, ITGB1, ITM2B, IVNS1ABP, JAGN1, JAM2, JARID2, JKAMP, JMJD1C, KALRN, KAT7, KCNN1, KCNQ2, KDELR1, KDM5B, KDM6B, KDM7A, KDSR, KHDRBS1, KIAA1755, KIF19, KIF5B, KLC1, KLF7, KLHDC2, KLHDC8A, KLHDC8B, KLHL28, KLHL35, KMT2E, KRABD5, LAMP1, LAMTOR5, LAPTM4A, LAPTM4B, LCA5, LDHB, LEMD1, LEPROT, LGALS3BP, LHX2, LHX5, LHX9, LIMD2, LMAN1, LMNA, LMO1, LOXL1, LRRC42, LRRC49, LRRN1, LSM2, LTA4H, LTAP1, LURAP1L, LYRM4, M6PR, MACO1, MACROH2A1, MACROH2A2, MAGED2, MAGI1, MAGOH, MAML3, MANF, MAP1A, MAP1LC3B, MAP4K4, MAP6, MCUB, MDK, ME2, MED17, MED28, MED30, METTL3, MFNG, MGST2, MIB1, MIMS2, MLLT10, MLLT11, MLLT3, MMADHC, MOB1A, MOB3B, MORF4L1, MORF4L2, MOSPD1, MOXD1, MPST, MRPL13, MRPL15, MRPL22, MRPL42, MRPL44, MRPL45, MRPL47, MRPL50, MRPS11, MRPS21, MSI1, MT-ATP6, MT-CO3, MT-CYB, MT-ND5, MTERF2, MTF2, MTMR6, MTRF1L, MXD4, MYCL, MYG1, MYL12A, MYLIP, MYO10, MYO1B, NAA10, NACA, NAP1L1, NAPA, NARS1, NCALD, NCKAP5, NCKAP5L, NCOR2, NCSTN, NDUFC2, NDUFS3, NECAB2, NECAB3, NELL2, NEUROD1, NEUROD4, NEUROG1, NEUROG2, NFIA, NHLH1, NIN, NKAIN3, NKAIN4, NKIRAS2, NKTR, NNAT, NOA1, NONO, NOP53, NOS1AP, NOVA2, NPM1, NPTX2, NRBP1, NRN1, NTMT1, NUDT16, NUMBL, NXN, NXPH1, NXPH4, ODC1, ONECUT1, ONECUT2, ORC4, OS9, OST4, OSTC, OTUB1, OTX2, OXA1L, OXR1, PABPC1, PABPC4, PACC1, PAIP2, PAK3, PALM, PARM1, PBXIP1, PCBP2, PCBP4, PCDH17, PCDHB2, PCMTD1, PCMTD2, PCP4, PCSK2, PDCD10, PDLIM5, PFDN5, PFKM, PFN2, PGD, PGRMC2, PHB2, PHC2, PHF21B, PHF23, PHF6, PHLDA1, PHTF1, PIGP, PIM3, PLAAT1, PLAAT3, PLD3, PLEKHB1, PLK3, PLPPR3, PLRG1, PLTP, PLXDC2, PLXNA1, PMPCB, PNISR, PNMA1, PNRC1, POLR1D, POLR2G, PON2, POU2F1, POU2F2, PPA1, PPIL4, PPP1R18, PRAG1, PRDX1, PRDX2, PRPF40A, PRR13, PRSS23, PRSS33, PSD3, PSENEN, PSMA4, PSMA7, PSMB4, PSMD11, PSMD13, PSMD14, PTGES3, PTMA, PTMS, PTPRG, PTS, PTTG1IP, PUS3, QSER1, RAB13, RAB34, RAB7A, RACK1, RAD23B, RALA, RAP1GDS1, RARS1, RASGRP1, RBBP7, RBM3, RBM39, RBM42, RBM8A, RBMS1, RBMX, RBP1, RBPJ, RCBTB2, RCN1, RCN2, RCOR2, RDX, REC8, RELN, REM2, REPIN1, RERE, RFTN2, RFX3, RGMB, RGS16, RHEB, RHOA, RHOT2, RIC3, RICTOR, RIIAD1, RIMS2, RNF130, RNF146, RNF5, RNF7, ROCK1, RORB, RP9, RPAIN, RPL10, RPL10A, RPL11, RPL12, RPL13, RPL13A, RPL14, RPL15, RPL17, RPL18, RPL18A, RPL19, RPL21, RPL22, RPL23, RPL23A, RPL24, RPL26, RPL27, RPL27A, RPL29, RPL3, RPL30, RPL31, RPL32, RPL34, RPL35A, RPL37, RPL37A, RPL39, RPL4, RPL5, RPL6, RPL7, RPL7A, RPL8, RPL9, RPLP0, RPLP2, RPN2, RPS11, RPS12, RPS13, RPS14, RPS15A, RPS16, RPS17, RPS18, RPS19, RPS2, RPS20, RPS21, RPS23, RPS24, RPS25, RPS27, RPS27A, RPS27L, RPS29, RPS3, RPS3A, RPS4X, RPS5, RPS6, RPS7, RPS8, RPS9, RPSA, RSPO3, RSPRY1, RSRP1, RTCB, RTN3, RTN4, RTRAF, SAMM50, SATB1, SBDS, SCG2, SCOC, SCPEP1, SCRN2, SDAD1, SDF2, SDSL, SEC11A, SEC61B, SEC63, SELENOH, SELENOS, SEMA6A, SERF2, SERINC2, SERPINF1, SERPING1, SERPINI1, SESN3, SF3B1, SFPQ, SH3BGRL, SH3BGRL3, SH3GLB1, SHMT2, SHPRH, SHROOM3, SINHCAF, SIRAL2, SIX3, SKP1, SLC16A2, SLC16A4, SLC18A3, SLC25A11, SLC25A3, SLC25A6, SLC35B2, SLC39A10, SLC39A6, SLC39A7, SLC44A3, SLC6A8, SLC75A1, SLIRP, SLU7, SMARCA1, SMARCA5, SMARCC1, SMIM15, SMOC1, SMS, SNAPC1, SNRNP70, SNRPF, SOD1, SORCS2, SOX11, SOX4, SOX5, SPAG9, SPATC1L, SPCS3, SPG21, SPON1, SPON2, SPRY1, SREK1IP1, SRGAP3, SRI, SRP14, SRP54, SRRM4, SRSF10, SRSF5, SS18, SSBP3, SSR4, SSTR2, ST13, ST18, ST8SIA3, STARD3NL, STK17A, STK33, STMN1, STMP1, SUMO2, SUPT4H1, SVIL, SWI5, SYF2, SYNE2, SYT4, TACC2, TAFA5, TARDBP, TBC1D16, TBCA, TBCC, TBPL1, TCEAL8, TCEAL9, TCF4, TCN2, TCP10L, TEAD2, TFAP2A, TFAP2B, TFDP2, THOC2, THSD4, THYN1, TIA1, TIMP2, TLCD3B, TM9SF3, TMCO1, TMED4, TMEM123, TMEM14C, TMEM163, TMEM165, TMEM179B, TMEM230, TMEM258, TMEM43, TMEM59, TMEM74, TMEM97, TMEM98, TMSB4X, TMX1, TMX2, TNNI1, TOP1, TOR2A, TOX3, TP53I11, TP53I13, TP53I3, TPM3, TPPP3, TPRKB, TPT1, TRAF4, TRH, TRIM58, TRIT1, TSG101, TSPAN11, TSPAN18, TSPAN3, TSPAN6, TTC17, TXNDC17, UBA52, UBB, UBE2B, UBE2E1, UBE2E3, UBE2F, UBE2I, UBE2L3, UBE2L6, UBXN1, UBXN4, UCKL1, UCP2, UFC1, UFD1, UNG, UQCRC2, UROD, USP45, UTP11, VASP, VDAC2, VPS35, VPS37B, VPS72, VRK3, WASF2, WDFY1, WDR83OS, WFIKKN1, WIPI2, WNT5B, WSB1, WSCD1, XRCC6, YIPF3, YIPF4, YIPF5, YIPF6, YPEL1, YPEL2, YTHDF2, YWHAZ, ZBTB16, ZBTB18, ZBTB20, ZEB1, ZEB2, ZFAND6, ZFTA, ZIC1, ZIC2, ZIC3, ZIC4, ZNF124, ZNF253, ZNF292, ZNF3, ZNF322, ZNF326, ZNF385A, ZNF608, ZNF644, ZNF706, ZNF738, ZNF91, ZSCAN16, ZSCAN26, ZSCAN9
